Paper: PMC10958334
Gene lists read by software from the paper's tables and supplementary files (Rummagene). Names were converted to human gene symbols, whatever the organism studied; row order is not kept.

Column: rehab_v11i1e51116.nxml-Table_1-Child_s_ID
Genes (10): C9 C2 C5 C3 SUPT20H C6 PLAC8 C4A C12orf57 C7
